Paper: PMC8281051 (part 3 of 3)
Source: Rummagene, which extracts columns of genes from supplementary tables. Genes are given as human symbols even where the study used another organism, and not in the table's order.

Column: Table_1.XLSX-dataset-HUMAN_1
Genes (24): MAP7D2, SPARCL1, IGFBP7, COL8A1, CDH6, A2M, LMO1, IGFBP3, EMP1, LHX6, ZNF229, ARHGAP36, NKX2-1, CRH, OLFML2A, FSIP2, FRZB, LGALS1, MYOF, PCDHA2, SPINK5, CAV1, ZNF717, ZNF578

Column: Table_1.XLSX-dataset-Unnamed_47
Genes (652): PARP14, TEX35, ENPP2, ACTA2, P2RX3, GASK1B, PCDHA9, IGSF10, GPR39, NALCN, COX6B2, CDH1, PTCH1, SHC3, CCDC73, MKRN3, CRACDL, KIAA0319, TVP23A, DUOX2, GPC3, IRS4, LRRTM2, SCN1A, GOLGA6A, TFR2, F5, MYO5C, SERTM1, NEGR1, BRSK1, PRDM1, TMC5, NRXN1, SYTL2, PAX8, GRIN1, NEUROG2, PTGER3, SULF1, STMN4, ASNS, CRISPLD1, SLC18A3, NSG2, MALL, CXADR, CARMIL3, PPFIA3, EFR3B, BNIP3, KIF21A, TPH2, MFNG, AMIGO2, RGCC, SLC2A3, SLC25A34, ADGRG1, LHX8, GRIN2D, SLC32A1, ITPR2, SEZ6L, HPCA, RALGPS1, CYTL1, RASGRF2, PPM1E, TH, PAX5, TNFRSF6B, PCDHA3, CSRNP3, MCF2L, RERG, OR2L13, ADAMTS12, TFF3, GDNF, GPR137C, KCNJ9, MYOM1, SAMD9, GFRA1, RXRG, RBMS1, FIBIN, COL23A1, CFC1B, CALB1, XPR1, NKX6-2, ADA2, EFNB2, POSTN, UTY, HOXA2, GREB1, RAMP1, LMX1B, MGP, SH2D3C, EXD1, MT3, FGF19, OGN, CYP26A1, NGEF, PAX7, PCDHB8, TFAP2B, TWIST1, DEFB123, HOXB2, CLEC3B, SMOC2, SLC5A7, NUP210L, NTN1, CDH8, THSD7B, SLC6A5, GBX1, TMEFF2, SHANK1, PI15, LLGL2, CD248, RASGRF1, PBX3, SAMD5, ARHGAP33, PCDH15, AP3B2, LHX5, HOXB5, ZNF558, GDF15, AGT, ABCA8, CHRNB2, SYT5, NPY2R, PRKCG, SYNGR3, SCG3, CYRIB, EBF2, ATCAY, FOXC1, NMNAT2, TRIM22, HTR7, CADM3, FIBCD1, TFPI, SLC16A12, LINGO3, ZSWIM5, INSYN2A, ALPK2, TNFRSF10D, HCN4, ONECUT2, PTCHD4, SNX10, CCN2, GBX2, SPON1, CMTM6, PCDH17, SYNPO2, ADCYAP1, HMCN1, FAXC, SCRT1, MYO5A, TAC3, PAH, HABP2, HPS5, BBOX1, FUT3, CELF4, NEFL, GDAP1L1, ITIH5, TPSB2, NFATC2, CNTNAP4, ABLIM3, SLC17A6, STEAP3, EBF3, CAMK2B, COL14A1, KIF26B, EN1, SPATA24, ELAVL3, SOHLH2, TIMP4, PSD, KCNJ2, KCNJ16, COL12A1, BRS3, ELK3, KITLG, SHH, JAKMIP1, CAV2, LMTK3, HPCAL4, HILPDA, PCSK2, RIPOR3, DLGAP3, HNMT, PAK6, DSC3, SGSM1, GNG3, TMEM196, ANO3, NPTXR, SRCIN1, NKX2-8, PCDHB7, NOS3, CA9, WNT7B, NKX6-1, DIO3, SNAP91, SLC60A1, PRPH, RBFOX3, FOXD4L5, NECAB2, GRIA2, DCDC2, CFLAR, FREM2, HOXB4, SGPP2, GSTM3, CTSO, PPP2R2C, ZPLD1, REM2, SIM2, SP5, TMEM74B, LHX4, GPR22, KSR2, STMN2, POU3F3, PLA2G4A, VEGFA, MAST1, NEBL, SEMA3C, MMP15, PATJ, CD70, CLN3, ACTC1, GPR21, PAX3, ETS1, ADAM12, SBK1, ADARB2, TOX, CALCRL, APOD, CCNA1, KIF5A, ZIC3, CDKN2D, SV2C, HOXC8, CD200, SLN, GRIK1, CHRNB4, NEUROD1, SVOP, RAB27B, PSD2, PLGLB1, NREP, THBS1, CORIN, MYL11, PLD5, HOXB8, HOXC9, PRLHR, ADAMTS16, IBSP, GNAO1, PDE2A, PODN, TTBK1, RUBCNL, MYOG, CEND1, GUCA1A, CDKN1A, PPP1R1C, GPR85, ALDOC, RGS1, HOXB3, GRHL3, DUSP6, MYL1, ZDHHC19, FABP6, HAS2, HECW1, TLR4, CAMK2N2, ACAP1, LHX9, CADPS, EMB, IQSEC3, DOCK7, REV3L, SYBU, SLC8A1, TLL2, GRAMD2B, PI16, TOX2, SETD9, ADGRB3, KDR, LRP2, CAMSAP3, LUZP2, KIAA0408, GPR158, IFIT1, INSRR, LHX1, CCDC198, RTN1, IGF1, RUNDC3B, ZFHX2, ARHGDIG, IRX5, FAM117B, NTN5, TFPI2, EPPK1, ITGB4, CPNE5, FST, CPA2, IAPP, NTSR1, NXPH2, SCRT2, DNAH17, LRP8, ASPN, GSX1, SYT1, ARK2C, SLC7A11, CFAP69, NKAIN1, EPHA2, PDIA2, CLEC4C, MMP24, OPRK1, APC2, KCNH6, ELAVL2, ATP10B, STK32B, KLHL41, ADAMTS5, WIPI1, RHBDL3, PGF, MLXIPL, CNTN2, NFASC, KIF21B, DKK2, SORL1, PCDHA1, LRRTM3, HOOK1, HRC, COL25A1, HOXB6, MXRA5, NELL2, ACSL5, TMEM179, CAMKV, IL13RA1, LPAR6, PPP1R27, TTLL9, RCOR2, FLI1, C6orf52, PSCA, KIF3C, UNC5A, COL6A3, CAMTA1, DACH2, DNAH3, BSN, ART3, PXDNL, CHRNA2, PAPPA, IRAK1, ACTL6B, SI, HOXA9, MOXD1, GP1BB, TNMD, SPTSSB, GOLGA7B, ONECUT3, SOX14, RAB3A, FUT9, ADAMTSL1, INSM1, GPRIN3, FAM219A, CPLX1, NYAP2, RAPGEF5, KLHL1, TRH, PTPRN2, C22orf42, CNTN6, HHIP, ARHGAP42, HOXA7, INA, PCDHA6, TMEFF1, KCNE4, NIPAL2, KCTD4, NRSN1, NOVA2, PKIB, VXN, NDRG4, HOXA10, CHRNA4, POU4F2, CHD5, XDH, HOXC6, KCNC2, IGSF9, PIWIL4, GNG4, PAMR1, NAPB, CLEC18C, SIX1, APOL6, DCHS2, CALHM5, ZIC1, PDGFB, CPNE4, FGF14, OLFM1, NTRK1, CDH22, FBXO41, KCNA6, PCDHB5, HOXB7, LGR5, BCO2, PDK1, DDC, SLC1A2, PPL, TUBB3, HMX2, NPIPA5, PTPN20, WNT8B, EGR1, APOBEC3C, WFDC1, SRSF10, SMPD3, MAB21L2, SPATA13, CELF5, HLA-B, HOXC12, RSPH4A, NRGN, UNC79, RAB6C, HOXB9, FOXF2, MYO16, LMO3, TPPP, HCN3, TSTD1, TBX15, ADD2, RUNDC3A, SIX2, MSX2, RASSF7, SCN7A, CBLN2, EDA2R, TMOD1, NXPH3, ATG9B, PDYN, LHFPL4, PTGER4, TTC9B, PFKFB4, NLRP9, SLC35F1, LGI3, DUSP8, NECTIN4, PRKAR2B, LRRC55, TUBB4A, MAPT, IRX3, CELF3, FAM131B, FOSL1, PAK5, FOXB1, HLA-DQB1, MTMR7, SNCB, SLC7A2, HOXA3, UNC5C, PPP2R2B, DTX3L, ANGPT1, SLC22A15, FGF1, TP53, RGS7BP, TTC6, UNCX, NXPH1, CCDC81, FAS, PLCH2, ITGA1, TMC3, RGS8, DRAM1, MYO7A, RIC3, CA10, EDN1, RIMS1, AMPH, VSX2, IQCH, ALCAM, DRD2, PEG3, MYO1A, CD109, DENND3, SYT13, ICOSLG, HOXA5, ITPRIP, GDF10, GRIA4, CHST9, POU2F2, EFCC1, ST8SIA2, CSDC2, CDH23, RFX2, EDNRB, FOXA2, LIF, TACR1, TRIM67, SLC12A5, ST18, MYCN, HS6ST3, ZNF300, CALY, SPTBN5, CDH13, RPH3A, LRRK2, INPP5D, IL3RA, HOXD10, KCNQ3, TUBB8, CLDN3, GNAZ, CYP1B1, PAX2, ZNF560, MRC1, SP140L, SCN9A, HOXC4, VGLL3, FOXA1, SCN2A, HMX3, PIEZO2, MTCL3, TRPC5, TFAP2A, HS3ST5, SCN3B, ACSBG1, PODXL2

Column: Table_1.XLSX-dataset-Unnamed_48
Genes (94): TNC, DDIT4L, ANO1, DCBLD2, GSTT1, SART1, EHHADH, CYBRD1, MT1E, GOLGA8B, EFCAB13, PCP4, OR7D2, MAOA, EFHC2, ZNF280D, H2BW2, EFEMP2, HTR2C, COL1A2, IFITM2, FOXG1, DPP6, PSMB8, ARHGEF6, RIF1, WSB1, ZNF736, PRKD2, ANXA1, BCAN, C11orf96, NOXA1, RBM3, GAD1, BBOF1, CIRBP, SLC9A6, CES4A, MPPED2, NPY, PCSK1, CPQ, ZNF37A, TAC1, RAB18, ANGPTL4, IL33, MT1X, FAM107A, TGFBI, MT1F, IFITM3, ECRG4, OFD1, SLC25A36, KCNA1, SAP30L, LRRC3B, PTH2R, LYRM9, CAT, CD247, HGSNAT, NLRP2, COMT, ECHDC2, ACOX2, PRR5L, PLCXD3, NRF1, S100A6, HLA-C, CFI, MT1G, MT1A, GABBR2, TXNL1, RABGAP1L, ZNF506, HLA-DRA, DLX1, DLX5, NNAT, CCDC9B, HACD1, HTR1A, PDK3, SST, GPNMB, LRRC61, MT2A, IFI27, MT1H

Column: Table_1.XLSX-dataset-Unnamed_49
Genes (48): CCDC69, CDC6, H2BC18, NID1, SLC43A3, ITM2A, GAS1, MT1F, ID3, VGLL3, OLFML3, ENPP1, PLSCR1, MYO10, EPHB4, GSTM1, PLA2G3, COL3A1, ANTXR2, FST, CYBRD1, ENPP2, DCN, RASL11B, TGFBR3, KANK2, H2BC11, WWTR1, TEAD4, LUM, GPX8, MT1M, MT1E, COL14A1, IP6K3, FBLN1, GPNMB, MT2A, DSCC1, MT1X, OLFML2B, YBX3, COL4A5, HMCN1, PLEKHA4, FYCO1, EFEMP1, EVC2

Column: Table_1.XLSX-dataset-Unnamed_50
Genes (405): COL11A2, CALD1, ITGA8, SETD7, B4GALNT3, PTGER4, OGG1, LGALS3, SMTN, WNT11, IFITM3, IL1R1, CCDC163, STARD8, SLC71A2, PIGB, OMD, TGFB3, GUCA1A, FAABTP, MSC, C1R, SMOC2, JPH1, SLC38A12, TRAM2, ADAMTS5, SYNPO, ARMC3, CYB5R4, TMEM109, SYNE2, CSGALNACT1, ESYT1, LOXL2, DLX5, SERTM1, DHX37, COL1A2, SH3PXD2A, PPP1R3A, CNTRL, LDB3, BARX1, CD248, MFAP5, COL6A3, NR3C2, VILL, KHDRBS3, EDNRA, POGLUT3, HLA-DMA, RASL12, AHR, AXL, TM4SF1, C17orf107, HHIPL2, FGFBP2, ERG, CXCL14, CRISPLD2, COL4A3, ABI3BP, RUMY3, COL4A1, AFF2, FAM153A, TMBIM1, SLC16A4, MSX1, CSPG4, KLF4, ZNF667, SLC29A1, SERTAD4, MCU, KIAA0040, RERG, OSTC, ESD, TRIM64B, DSE, GUCY1A1, SLC22A4, SERPINF1, FXYD1, FSCB, HAS2, SLC47A1, MUSK, MSANTD2, GLIS1, MYLK2, IDO1, CYP1B1, HOXB13, MATN2, SLC35F2, JDP2, DUSP5, DDR2, SIX2, TRPC6, NMRAL1, ARHGAP24, LHFPL2, CMKLR1, TNS2, RNF20, H4C5, KYNU, CAVIN1, MYH15, IFITM2, COL24A1, GIPC3, FGFR4, ARSJ, CDC25B, ANXA1, H2AC7, TRH, CD34, MYH3, ANKRD44, CYB5R1, ENG, P4HA2, SVEP1, CARD6, STAG1, CDH11, H2AC18, ADGRD1, PCOLCE, SLC17A7, PGA5, ADAM7, MYL12A, PITX2, ZNF106, DMPK, SHFL, NMRK2, SLC39A4, CTSK, NRIP2, TLL1, RCN3, ACTR3C, SNURF, WIF1, DPT, FRMD6, PALMD, BCAP31, MAP3K6, ACTL8, UXS1, COPZ2, P4HA3, COL16A1, LRRK1, PTPN14, TRAK2, FDPS, ALG10B, CBFA2T2, SNAI2, SIRPA, PCBP3, HSPA2, PYGM, ROR2, FGL2, NCOA1, TGFBR2, UAP1, GHR, PI4K2B, SMARCC1, NEK9, MYF6, OLFML2A, HTN1, UTP20, C7, HLX, FBN1, HIPK3, IQGAP1, SPTLC3, ADGRF1, FABP4, GBP1, PKIB, KANK4, LHX2, TDO2, XIRP1, CIITA, ANAPC4, CCDC3, HMX1, COL12A1, SLC2A14, CTSH, ELP1, CAP2, COLGALT2, OSR2, SAMD4A, SMARCA2, TPM1, LPAR1, TMEM119, CEMIP, GP1BB, PDE4D, NOS1, ABRA, KIF20B, SNAI1, ABCA8, SOCS3, POSTN, PTHLH, ADAMTS17, AFAP1L2, KLHL5, RAP1GAP, SRPX2, RIOX2, TMEM38B, PRKAG1, H2AC8, SVIL, TMPRSS13, TIMP1, C1S, SHC1, ARHGAP29, SGK1, CMTM5, SIGMAR1, FAM135B, LMNA, PRDX6, C5, NIPAL2, NPNT, OGN, DSN1, HTRA3, B4GALT1, KLF2, THSD7B, ITGA1, CYTL1, TPCN2, NIBAN2, ENPP6, RUMY2, CPVL, TTC39B, ALDH1A3, IGF1, TBX15, VSIG1, ARHGAP10, S100A11, ATF5, PDGFRL, BNC2, PDGFRA, MRTFB, H3C10, TMTC1, PIEZO1, MMP2, CRYBG3, NCOA7, FILIP1L, SLC44A3, PTGFR, ITPRIPL2, MBNL3, FGF7, MSRB3, NPTX1, MYO18A, GGCX, KRT75, NPIPB15, PRRX2, OLFML1, COL21A1, CEBPA, IL1RAP, MYC, PDE5A, CFH, GRM1, F2RL2, NQO1, MYH2, SBNO2, SGCD, CD38, LCT, COL22A1, FKBP7, H2BC21, CTSC, H3C4, SOSTDC1, MUSTN1, CCDC7, KIAA0232, FRZB, KLF5, MME, FOSL2, MOS, TRAF7, RNF135, NAALADL2, NR4A2, ARHGAP17, INPP4B, TNS3, COL5A3, HIPK4, BDKRB2, SEMA3G, EMP1, PRDX4, TGFB1I1, CDKN1C, ADAMTS14, LRRC39, KLHL30, MACF1, KCNS3, HOXA11, ANXA11, GRN, GLT8D2, BMPER, CD55, ANPEP, GRAMD2A, FER1L6, PMP22, MUC16, CPS1, SCIN, LRRN4CL, IGFBP4, ADISSP, TNFAIP6, POLR3B, METAP1D, ARHGAP18, FAS, ANKRD29, SLC25A24, WDR33, DIAPH2, MT1G, FAP, MGP, GPD1L, FLNC, ATL3, SP140L, H1-3, ITGA4, SMAD7, H1-2, COL1A1, VCL, APTX, TRPM8, FANCB, SEC16B, PAPPA2, PDGFD, ADGRE5, KLHL41, DDIT3, WNT5A, LAMA2, SLC30A3, PGM5, NNMT, TFEB, RUMY1, TBX1, TRIM63, ELOVL1, MFAP4, TNMD

Column: Table_1.XLSX-dataset-Unnamed_51
Genes (547): TICRR, PAX3, FAM89A, KIF18A, TRIM48, APELA, EPHA2, SPARC, TAFA4, SMIM43, RHD, H1-5, CPXM1, KNL1, KHNYN, SGO2, KIF11, EBF3, LFNG, IRF7, BCL2L12, FOXH1, TYW3, NUF2, EFS, HOXB4, CDT1, PRSS35, GJA1, HSPB1, FGF18, CENPE, TMEM123, ZFP36L2, CCND1, TMEM63A, CHST14, THBS1, FLVCR2, SLC2A1, NKD1, KIF4A, GIMAP4, CCDC80, PON2, SKA1, OAF, PABPC4L, H2AC11, SLC6A2, PCDH18, SERPING1, KIAA1755, SIX5, CDC20, FSIP2, BLM, FIGNL2, POU4F1, LCTL, LITAF, KIF24, OLIG3, PMEL, TFAP2B, PAX7, PIMREG, HOXA1, STIL, MIS18BP1, TRIM56, CCNA2, USP44, DAZL, SKIDA1, LAMB2, PROM1, AIF1L, ITGA5, CDCA8, EFCC1, KIF15, PLIN2, CCDC8, RMI2, FAM181A, CKS2, NHLH2, HMG20B, SFRP2, MGST1, RRM2, FANCI, CCNB2, LIN28A, TESK2, DHRS3, SHCBP1, AJUBA, E2F7, KIF18B, ARHGAP11A, EMP2, SKA3, RAD54L, ANGPT1, BMP7, ZNF367, QPRT, SLC45A3, NDE1, CMTM7, H3C13, FREM1, ACSS1, MMRN1, BORA, SYDE1, ATAD2, ADGRV1, NHERF1, SLC2A10, NEIL3, MCM10, UACA, OIP5, CDCA7, PBK, S1PR1, FXYD5, SHISA3, C6orf141, AGTRAP, PTPN13, GREB1L, SH3BP1, NGFR, WEE1, COL27A1, TRABD2B, MAP1LC3C, P2RX3, BRCA1, PTTG1, BOC, SLC12A4, BIRC5, ODAD2, TEX15, ADAMTS12, PENK, SOX21, IL4R, GINS4, HEG1, NOTCH3, MOB3B, AEBP1, CBX2, LSR, BUB1B, CCNB1, UBE2C, PPP1R1A, CCN2, CMKLR2, NR6A1, ADA, RAB13, E2F2, CENPU, MFNG, SALL4, ATP1A2, RCC2, PROX1, INAVA, TACC3, PBXIP1, ANGPTL2, AASS, TRIM71, TP53I3, KLHL32, KIF14, HTR1D, CKAP2L, CTDSP1, PAPLN, VIM, MDK, YAP1, MELK, NFATC4, CTNNAL1, PHOX2B, ANTXR1, CCN1, PAX6, H3C12, NEK2, CENPA, NKAIN2, IRX3, EVA1A, TGIF1, PHOX2A, LPAR3, PLK1, PALD1, AK4, FOXD1, ZFY, SINHCAF, EXO1, ASPM, PARPBP, GALM, SMO, TRIP6, ANP32E, TENT5B, CD9, SULF1, PRTG, SOX13, ENOSF1, ADAMTS1, DRC8, BRCA2, AURKB, RBM43, CA2, GDPD2, HOXD3, CA4, SELENBP1, PIF1, DBX2, LRIG3, TTF2, XRCC2, SLFN12, TPX2, SOX3, ARHGEF39, FGFR2, CDCA5, CDK2, HLA-DMB, VPS41, C1QL4, CYYR1, MYO1E, POU3F2, S1PR3, IRX1, IQGAP3, HMMR, FAM111B, SLC17A6, SMC4, MTFR2, L1TD1, RGS20, ERCC6L, KIFC1, ZCCHC24, CTCFL, ABCG2, CHL1, DLGAP5, TONSL, TTK, ANLN, PDGFRB, CASP7, MYBL2, LRAT, RNF212, CTSV, PRR11, STON1, BMPR1B, HOXA3, LDLRAP1, GNG5, EPB41L2, HOXB2, IGDCC3, ACTL6A, NXPH2, TYMS, ENPEP, EVC, FCGRT, DNMT3B, CRABP2, LAMA1, MOV10, SYNJ2, TCF7L1, PDPN, POLQ, TAF4B, RHBDL3, GMNN, CDK6, NEFM, FBN2, RAD51AP1, PCSK9, TROAP, DOCK5, IFI44L, MCM2, INPPL1, RAB34, ACAA2, DOCK6, MKI67, HSPG2, C1orf53, HK2, IFTAP, EME1, TRABD2A, ST8SIA4, NKX6-1, CHEK2, HEYL, COL4A6, HMGB2, COL2A1, FZD2, FRRS1, SLC6A16, TAL1, IRX2, SLC16A6, EDNRB, CHST6, HOXA2, TMT1A, BHLHE22, UTY, ONECUT1, HLA-E, NFKB2, PRR5L, CENPN, FOXB1, PYGL, CELSR1, GINS2, TEAD3, TCF7L2, PRKD3, KCNJ8, LGR4, SLFN11, IRX6, SLC35D2, MTTP, CDK1, MAB21L2, LAMA4, ZC3H12A, LCAT, BRIP1, CENPM, FABP7, CHD7, ZWINT, GLI2, GPSM2, ESPL1, SALL3, NEMP1, E2F1, F3, WDR62, NUSAP1, RGS5, PREX1, LBX1, SGO1, HJURP, MXRA8, TFAP2A, NCAPG, NOTCH1, TNFRSF10D, PRDM16, SLC2A4, DTL, NCAPH, KIF20A, TRIM59, H2BC12, CENPF, ASF1B, LRIG1, CKS1B, NRARP, HMGA2, NEUROG1, PLCD1, KIF2C, SMOC1, PRELID2, NOTCH2, C1orf226, FOXM1, SAMSN1, ACSF2, UGT2B7, KCNK5, SPP1, CDC45, NHSL1, ORC1, RREB1, CYP26A1, SLC1A3, TFPI, CDC14A, KIF23, MCM3, SPAG5, FAM111A, HOXB3, ACBD7, NTS, LTBP1, PRDM8, LRP4, ESCO2, SOX9, OTX2, ILDR2, TNFRSF1B, MSN, TPM2, ADAMTS19, CEP55, EGR2, B3GNT9, GBX2, HES5, KANSL1L, AURKA, SNX33, AUNIP, FGFR3, POU5F1, ZC3HAV1, PARP4, FERMT1, ACTA2, GSX1, TMEM220, ITGB5, PLBD1, TKTL1, SLC16A1, ZFP36L1, SLC1A5, FKBP10, MYL9, CA14, MCM5, MAD2L1, WNT7B, MCM7, FOXJ1, SERPINH1, FANCD2, FGFRL1, TOP2A, IRX5, CDX4, CD44, GTSE1, ZIC2, SACK1D, IMPA2, GYPC, SPC24, NES, IKZF1, PLA2G4A, IQGAP2, TK1, PRODH, SHOX2, RARRES2, CLSPN, CYP27A1, N4BP2, NKAIN4, RFTN2, HES1, NDC80, ECT2, LPAR6, FKBP5, SERPINA5, NR2F1, LMX1B, CCDC150, CCDC102A, PCLAF, EFNA4, RFX4, TGIF2, TEAD2, SLFN13, GBX1, H2BC13, SLC6A5, H2AC13, PKN3, HS3ST3A1, MYCBP, OTP, ALPL, CDCA2, SUCLG2, DDIAS, NMU, ALPK2, MFGE8, TTR, DEPDC1, CDC25C, PARP14, SLC15A3, DIAPH3, RSPO3, PRKAR1A, SDC4, SRSF6, PHLDB2, CTNNA1, HASPIN, SNCG

Column: Table_1.XLSX-dataset-Unnamed_52
Genes (9): MMP28, HOXB6, TBX15, TBX18, SOX17, GATA4, IL7R, PITX1, HAND1

Column: Table_1.XLSX-dataset-Unnamed_53
Genes (11): CDKN1A, EDA2R, FOSL1, TP53, POSTN, HOXB6, FOXF2, PAX8, SAMD5, ZNF300, TBX15

Column: Table_1.XLSX-dataset-Unnamed_54
Genes (22): LRP2, VSX2, SLC8A1, HOXB6, RIC3, HAS2, INSRR, MYO3A, LINGO3, SHC3, LUZP2, KIF21A, FREM2, TBX15, DUOX2, PODXL2, CDH6, AMPH, NKAIN1, DRD2, INPP5D, HOXB8

Column: Table_1.XLSX-dataset-Unnamed_56
Genes (13): KCNC3, LRRC61, CCDC125, RWDD2B, CSRP1, KHDRBS3, IHO1, DYNLT3, TMEM132C, ZFP57, LRRC4B, DEFB115, ANKRD7

Column: Table_1.XLSX-dataset-Unnamed_58
Genes (31): TLL1, FABP4, COL3A1, ARHGAP10, WIF1, KHDRBS3, LMNA, ARHGAP24, MGP, TMTC1, ABI3BP, OGN, TIMP1, COL12A1, MFAP5, EFEMP1, LAMA2, TNMD, COL16A1, CFH, COL21A1, THSD7B, XIRP1, AHR, ITGA1, VGLL3, KLF5, ANTXR2, SRPX2, COL6A3, SMARCA2

Column: Table_1.XLSX-dataset-Unnamed_60
Genes (11): KIAA1143, LMO7, TBC1D8B, RPS4Y1, EPPIN, KRTAP4-7, HLA-A, RBM46, DPP8, PKIB, THEM6

Column: Table_1.XLSX-dataset-Unnamed_64
Genes (18): F2RL2, TFEC, TAS2R16, SMPDL3A, TRIM6, SEC24B, KCNIP4, PRDM12, DLX5, HR, GSTA5, ZNF41, SCGB3A1, RAB41, PPEF1, MS4A13, HOXB7, HOXA2

Column: Table_1.XLSX-dataset-Unnamed_65
Genes (8): HOXA2, UACA, NR2F1, SLC16A6, BHLHE22, TFAP2A, CCNE2, HMCN1

Column: Table_1.XLSX-dataset-Unnamed_66
Genes (10): HOXB3, FXYD5, EDNRB, CYP26A1, TKTL1, DBX2, NEGR1, HOXB2, HLA-DMB, HOXA2
